Paper: PMC4281357
Gene lists read by software from the paper's tables and supplementary files (Rummagene). Names were converted to human gene symbols, whatever the organism studied; row order is not kept.

Column: 424_2014_Article_1552.nxml--Protein
Caption: than 80 molecules have already been shown to be essential to MET (see Table **1**)  List of molecules involved in METvangl2vangl1frizzled-3frizzled-6disheveled-1disheveled-2disheveled-3ror2cthrc1scribblePTK7fat4dchs1sec24bsmurf1smurf2Gai3 (Gnai3)GPSM2 (LGN)Prkcz (aPKC)BBS1BBS4BBS6BBS8mks1alms1Ift88Kif3aclaudin-14claudin-9claudin-6ZO-1TJP2vezatinβ--actinγ-actindiaphanous-related formin 1diaphanous-related formin 3espineps8eps8L2radixinTRIOBPtaperinfascin-2twinfilin-2gelsolinmyosin-Icmyosin-IIIamyosin-IIIbmyosin-VImyosin-VIIamyosin-XVharmonincadherin-23protocadherin-15sansusherinVLGR1whirlinPDZD7PTPRQstereocilinTMHSTMC1TMC2MAGUK p554.1Rclarin-1CIB2CLIC5NHERF1NHERF2PMCA2MAGI1TBC1D24ELMOD1ELMOD3LOXHD1ATP8b1α-tectorinβ-tectorinotogelinotogelin-likeceacam16otolinotoancorinKcnj10 (Kir4.1)Kcnq1Kcne1 (Isk)NKCC1 (Slc12a2)connexin-26Kcnq4KCC3KCC4
Genes (51): ADGRV1, ATP2B2, BBS1, BBS4, CDH23, CIB2, CLDN14, CLDN6, CLDN9, CLIC5, CLRN1, ELMOD1, ELMOD3, ESPN, FSCN2, FZD3, FZD6, GSN, LHFPL5, LOXHD1, MAGI1, MKKS, MYO15A, MYO1C, MYO3A, MYO3B, NHERF1, NHERF2, OTOA, OTOG, PCDH15, PDZD7, PTK7, PTPRQ, RDX, SLC12A6, SLC12A7, STRC, TBC1D24, TJP1, TJP2, TMC1, TMC2, TPRN, TRIOBP, TTC8, TWF2, USH1C, USH2A, VEZT, WHRN
